Paper: PMC11263258
Source: Rummagene, which extracts columns of genes from supplementary tables. Genes are given as human symbols even where the study used another organism, and not in the table's order.

Column: 401_2024_2767_MOESM2_ESM.xlsx-Supplemental_Table_3-Unnamed_1
Genes (1996): A1BG, A2M, AAK1, AARS1, AASDHPPT, ABAT, ABCB1, ABHD10, ABI1, ABI2, ABLIM1, ABLIM2, ABR, ACAA2, ACACA, ACAD8, ACADM, ACADS, ACADVL, ACAN, ACAT1, ACAT2, ACBD7, ACLY, ACO1, ACO2, ACOT13, ACOT2, ACOT7, ACOT9, ACP1, ACSL1, ACSL3, ACSL6, ACSS1, ACTA2, ACTB, ACTG1, ACTN1, ACTN2, ACTN4, ACTR10, ACTR1B, ACTR2, ACTR3, ACTR3B, ACY1, ACYP2, ADAM22, ADAM23, ADD1, ADD2, ADD3, ADH5, ADIRF, ADO, ADRM1, ADSL, AEBP1, AFDN, AFG3L2, AGAP2, AGAP3, AGL, AGRN, AGT, AHCY, AHCYL1, AHCYL2, AHNAK, AHNAK2, AHSA1, AHSG, AHSP, AIFM1, AIMP1, AIP, AJM1, AK1, AK2, AK3, AK4, AK5, AKAP12, AKR1A1, AKR1B1, AKR1C1, AKR7A2, ALAD, ALCAM, ALDH16A1, ALDH1A1, ALDH1L1, ALDH2, ALDH3A2, ALDH4A1, ALDH5A1, ALDH6A1, ALDH7A1, ALDH9A1, ALDOA, ALDOC, ALPL, ALYREF, AMBP, AMER2, AMPD2, AMPH, ANK1, ANK2, ANK3, ANLN, ANP32A, ANPEP, ANXA1, ANXA11, ANXA2, ANXA3, ANXA4, ANXA5, ANXA6, ANXA7, AOC3, AP1B1, AP2A1, AP2A2, AP2B1, AP2M1, AP3B2, AP3D1, AP3M2, APBA1, APCS, APEH, APEX1, API5, APLP1, APMAP, APOA1, APOA2, APOA4, APOB, APOC3, APOD, APOE, APOH, APOL1, APOL2, APP, APPL1, AQP4, ARCN1, ARF3, ARF5, ARFGAP1, ARFGAP2, ARFIP2, ARG1, ARHGAP1, ARHGDIA, ARHGDIB, ARHGEF12, ARHGEF2, ARHGEF7, ARL6IP5, ARL8B, ARPC1A, ARPC1B, ARPC2, ARPC3, ARPC4, ARPC5L, ARRB1, ASAH1, ASPRV1, ASRGL1, ASS1, ATAT1, ATCAY, ATIC, ATL1, ATL3, ATOH8, ATP1A1, ATP1A2, ATP1A3, ATP1B1, ATP1B2, ATP2A2, ATP2B1, ATP2B2, ATP2B3, ATP2B4, ATP5F1A, ATP5F1B, ATP5F1C, ATP5F1D, ATP5F1E, ATP5IF1, ATP5ME, ATP5MG, ATP5PB, ATP5PD, ATP5PF, ATP5PO, ATP6V0A1, ATP6V0D1, ATP6V1A, ATP6V1B2, ATP6V1C1, ATP6V1D, ATP6V1E1, ATP6V1F, ATP6V1G1, ATP6V1G2, ATP6V1H, ATP8A1, AUH, AVL9, AZGP1, AZU1, B2M, B4GAT1, BAG3, BAG6, BAIAP2, BASP1, BAX, BBOX1, BCAM, BCAN, BCAP31, BCR, BDH1, BDH2, BGN, BIN1, BLMH, BLVRA, BLVRB, BPGM, BPIFB1, BRK1, BRSK1, BSG, BSN, BST2, BTBD8, BTF3, C1QA, C1QB, C1QC, C1QTNF4, C1S, C1orf198, C2CD2L, C3, C4A, C4BPA, C5, C6, C7, C8A, C9, CA1, CA2, CA4, CACNA2D1, CACYBP, CADM1, CADM2, CADM3, CADM4, CADPS, CALB2, CALD1, CALM1, CALML3, CALML5, CALR, CALU, CAMK1D, CAMK2A, CAMK2B, CAMK2D, CAMK2G, CAMK4, CAMKV, CAMP, CAMSAP3, CAND1, CANX, CAP1, CAP2, CAPG, CAPN1, CAPN2, CAPNS1, CAPRIN1, CAPS, CAPZA1, CAPZA2, CAPZB, CARHSP1, CARMIL2, CASKIN1, CASP14, CAST, CAT, CAV1, CAVIN1, CAVIN2, CAVIN3, CBR1, CBR3, CCDC3, CCDC6, CCK, CCN1, CCS, CCT2, CCT3, CCT4, CCT5, CCT6A, CCT7, CCT8, CD14, CD151, CD163, CD44, CD47, CD59, CD5L, CD9, CD93, CDC37, CDC42, CDC42BPB, CDC42EP4, CDH13, CDK5, CDS2, CDSN, CELF2, CEMIP, CEND1, CEP170, CEP170B, CFB, CFH, CFHR1, CFI, CFL1, CFL2, CHADL, CHCHD3, CHCHD6, CHGB, CHI3L1, CHL1, CHMP4B, CHRD, CHTOP, CIRBP, CISD1, CIT, CKAP4, CKAP5, CKB, CKMT1A, CLASP1, CLASP2, CLIC1, CLIC3, CLIC4, CLINT1, CLIP1, CLIP2, CLSTN1, CLTA, CLTB, CLTC, CLU, CMPK1, CNBP, CNDP2, CNN1, CNN3, CNOT12, CNP, CNPY2, CNRIP1, CNTN1, CNTN2, CNTNAP1, CNTNAP2, COBLL1, COL12A1, COL14A1, COL18A1, COL1A1, COL1A2, COL25A1, COL4A1, COL4A2, COL4A3, COL6A1, COL6A2, COL6A3, COL8A1, COPA, COPS3, COPS4, COPS5, COPS6, COPS7A, CORO1A, CORO1B, CORO1C, CORO2B, COTL1, COX4I1, COX5A, COX5B, COX6B1, COX6C, COX7A2, COXFA4, CP, CPE, CPLX2, CPNE1, CPNE3, CPNE6, CPNE9, CPT1A, CRACDL, CRAT, CRELD1, CRIP2, CRK, CRKL, CRMP1, CRTAC1, CRYAB, CRYL1, CRYM, CRYZ, CS, CSDE1, CSE1L, CSNK2A1, CSPG4, CSRP1, CSRP2, CST3, CSTA, CSTB, CTBP1, CTNNA1, CTNNA2, CTNNB1, CTNND1, CTNND2, CTSB, CTSD, CTSG, CTSH, CTSZ, CTTN, CYB5R1, CYB5R3, CYC1, CYCS, CYFIP1, CYFIP2, CYRIB, DAG1, DARS1, DBI, DBN1, DBNL, DBT, DCD, DCLK1, DCLK2, DCTN1, DCTN2, DCTN3, DCTN4, DCXR, DDAH1, DDAH2, DDB1, DDI2, DDOST, DDT, DDX1, DDX17, DDX39B, DDX3X, DDX5, DDX6, DECR1, DEFA1, DES, DGLUCY, DHX15, DHX9, DIABLO, DIP2B, DIRAS2, DKK3, DLAT, DLD, DLG1, DLG2, DLG3, DLG4, DLGAP3, DLST, DMD, DMTN, DMWD, DMXL2, DNA2, DNAJA1, DNAJA2, DNAJB2, DNAJB6, DNAJC11, DNAJC5, DNAJC6, DNASE2, DNM1, DNM1L, DNM3, DNPH1, DPP3, DPP6, DPP7, DPYSL2, DPYSL3, DPYSL4, DPYSL5, DSC1, DSC3, DSG1, DSP, DSTN, DTD1, DTNA, DUSP3, DUT, DYNC1H1, DYNC1I1, DYNC1I2, DYNC1LI1, DYNC1LI2, DYNLL2, DYNLRB2, ECH1, ECHS1, ECI1, ECM1, EDF1, EEA1, EEF1A2, EEF1B2, EEF1D, EEF1G, EEF2, EFEMP1, EFHD1, EFHD2, EFTUD2, EHD2, EHD3, EHD4, EIF2S1, EIF3A, EIF3B, EIF3CL, EIF3D, EIF3E, EIF3G, EIF3H, EIF3I, EIF3J, EIF4A1, EIF4A2, EIF4A3, EIF4B, EIF4G1, EIF4G3, EIF4H, EIF5, EIF5A, EIF6, ELANE, ELAVL1, ELAVL4, ELOC, EMD, EMILIN1, EML2, ENDOD1, ENO1, ENO2, ENO3, ENPP6, ENSA, ENTPD1, EPB41, EPB41L1, EPB41L2, EPB41L3, EPB42, EPDR1, EPHA4, EPHX1, EPN1, EPPK1, EPRS1, EPS15L1, ERC2, ERH, ERLIN1, ERMN, ERP29, ERP44, ESD, ESYT1, ESYT2, ETFA, ETFB, EVL, EVPL, EZR, F13A1, F2, FABP3, FABP5, FABP7, FAH, FAM120A, FAM131B, FAM171A2, FARP1, FARSA, FARSB, FASN, FAU, FBLN1, FBLN2, FBLN5, FBLN7, FBN1, FBXO2, FCGBP, FDPS, FDXR, FERMT2, FGA, FGB, FGG, FH, FHL1, FIS1, FKBP1A, FKBP3, FKBP4, FLNA, FLNB, FLNC, FLOT1, FLOT2, FMOD, FN1, FN3K, FN3KRP, FRZB, FSCN1, FSD1, FSD1L, FTH1, FTL, FUBP1, FUS, FXYD7, G6PD, GAA, GABARAPL2, GABBR2, GABRA1, GALK1, GAN, GANAB, GAP43, GAPDH, GARS1, GAS7, GC, GCDH, GDA, GDAP1, GDI1, GDI2, GET3, GFAP, GFRA2, GFUS, GGCT, GGH, GGT5, GIMAP1, GIPC1, GIT1, GJA1, GLG1, GLIPR2, GLO1, GLOD4, GLRX, GLS, GLUD1, GLUL, GMFB, GMPPB, GMPR, GMPR2, GNA11, GNA13, GNAI1, GNAI2, GNAO1, GNAQ, GNAS, GNAZ, GNB1, GNB2, GNB5, GNG12, GNG2, GNG3, GNG5, GNG7, GNPDA1, GOT1, GOT2, GPC1, GPD1L, GPD2, GPHN, GPI, GPM6A, GPNMB, GPR158, GPR37L1, GPRIN1, GPS1, GPX1, GPX4, GRB2, GRHPR, GRIA2, GRIPAP1, GRM2, GRM5, GRN, GRPEL1, GSDMA, GSK3A, GSN, GSPT1, GSR, GSS, GSTM1, GSTM2, GSTM3, GSTO1, GSTP1, H1-0, H1-10, H1-2, H1-3, H1-4, H1-5, H2AC11, H2AC21, H2AZ1, H2BC12, H2BC17, H3-3A, H4C1, HADH, HADHA, HADHB, HAGH, HAPLN1, HAPLN2, HAPLN4, HARS1, HBB, HBD, HBG1, HCLS1, HDGFL2, HDHD2, HDLBP, HEBP1, HEBP2, HECTD1, HEPACAM, HEXB, HGS, HIBADH, HIBCH, HINT1, HINT2, HINT3, HIP1R, HK1, HLA-A, HLA-B, HLA-DRB1, HMGB1, HMGCS1, HMGN1, HMGN2, HMGN4, HNRNPA0, HNRNPA1, HNRNPA2B1, HNRNPA3, HNRNPC, HNRNPD, HNRNPDL, HNRNPF, HNRNPH1, HNRNPH2, HNRNPH3, HNRNPK, HNRNPL, HNRNPM, HNRNPR, HNRNPU, HNRNPUL2, HOMER1, HOOK3, HP, HP1BP3, HPCAL1, HPCAL4, HPRT1, HPX, HRG, HSD17B10, HSD17B4, HSD17B8, HSDL2, HSP90AA1, HSP90AB1, HSP90B1, HSPA12A, HSPA12B, HSPA1A, HSPA2, HSPA4, HSPA4L, HSPA5, HSPA8, HSPA9, HSPB1, HSPB6, HSPB8, HSPD1, HSPE1, HSPG2, HSPH1, HTRA1, HUWE1, HYOU1, ICAM1, ICAM5, IDH1, IDH2, IDH3A, IDH3B, IDH3G, IGBP1, IGFBP7, IGLL5, IGSF21, IGSF8, ILF2, ILF3, ILK, IMMT, IMPA1, IMPDH2, INA, IPO5, IPO7, IQGAP1, IQSEC1, IRAG1, IRGQ, ISYNA1, ITGA1, ITGA3, ITGA6, ITGA7, ITGAM, ITGB1, ITGB2, ITGB4, ITIH1, ITIH2, ITIH4, ITIH5, ITPKA, ITSN1, IVD, IVL, JCAD, JCHAIN, JPT1, JUP, KANK2, KANK3, KARS1, KBTBD11, KCTD12, KGD4, KHDRBS1, KHSRP, KIAA0513, KIAA1217, KIF1A, KIF21A, KIF2A, KIF5B, KIF5C, KLC1, KLC2, KLK5, KNG1, KPLCE, KPNA4, KPNB1, KPRP, KRAS, KTN1, L1CAM, LAMA1, LAMA2, LAMA4, LAMA5, LAMB1, LAMB2, LAMC1, LAMC3, LAMP1, LAMTOR4, LANCL1, LANCL2, LAP3, LARP1, LASP1, LCP1, LDB3, LDHA, LDHB, LETM1, LGALS1, LGALS3, LGALS3BP, LGALS7, LGALSL, LGI1, LGI3, LHPP, LIN7A, LIN7B, LINGO1, LLGL1, LMNA, LMNB1, LMNB2, LMO7, LNPK, LOC102724023, LONP1, LPA, LPP, LRP1, LRPPRC, LRRC47, LRRC59, LRRIQ1, LRSAM1, LSAMP, LTA4H, LTBP1, LTBP2, LTF, LUC7L, LUM, LY6D, LY6H, LYNX1, LYSMD2, LYZ, MACF1, MACROH2A1, MADD, MAG, MAOA, MAOB, MAP1A, MAP1B, MAP1LC3A, MAP1LC3B2, MAP1S, MAP2, MAP2K1, MAP2K2, MAP4, MAP6, MAP6D1, MAP7, MAP7D1, MAPK1, MAPK3, MAPRE1, MAPRE2, MAPRE3, MAPT, MARCKS, MARCKSL1, MARK1, MARK2, MARK3, MAT2A, MAT2B, MATN2, MATR3, MBP, MCAM, MDH1, MDH2, MDK, ME1, ME2, ME3, MECP2, MECR, MFAP2, MFGE8, MGAT1, MGLL, MICAL3, MIF, MINK1, MLF2, MMAB, MMRN2, MOG, MPO, MPP2, MPST, MSN, MT-CO2, MT2A, MT3, MTCH1, MTCL3, MTHFD1, MTSS2, MUSTN1, MVD, MVP, MX1, MYH10, MYH11, MYH14, MYH9, MYL12B, MYL6, MYL9, MYLK, MYO18A, MYO1C, MYO5A, MYO6, MYOF, NADK2, NAGK, NAMPT, NAP1L4, NAPA, NAPB, NAPG, NAPRT, NARS1, NAXD, NAXE, NCAM1, NCAM2, NCAN, NCCRP1, NCDN, NCEH1, NCKAP1, NCKIPSD, NCS1, NDEL1, NDP, NDRG1, NDRG2, NDRG3, NDRG4, NDUFA10, NDUFA13, NDUFA2, NDUFA5, NDUFA6, NDUFA7, NDUFB10, NDUFB4, NDUFB7, NDUFB8, NDUFC2, NDUFS1, NDUFS2, NDUFS3, NDUFS4, NDUFS5, NDUFS6, NDUFS7, NDUFS8, NDUFV1, NDUFV2, NEBL, NECAB1, NECAB2, NECAP1, NEDD8, NEFH, NEFL, NEFM, NEGR1, NELL2, NES, NFASC, NFS1, NHERF1, NHERF2, NIBAN2, NID1, NID2, NIF3L1, NIPSNAP1, NIPSNAP2, NLGN2, NME2, NNT, NONO, NOVA2, NPEPPS, NPM1, NPNT, NPTN, NPTX1, NPTXR, NPY, NQO1, NQO2, NRAS, NRBP2, NRCAM, NRGN, NRXN1, NRXN3, NSF, NSFL1C, NT5E, NTM, NTN1, NTRK2, NUCB1, NUCKS1, NUCLEOLIN, NUDC, NUDCD2, NUDT3, NUDT4B, NUMA1, NUTF2, OCIAD1, OCLN, OGA, OGDH, OGDHL, OGT, OLA1, OLFM1, OLFML3, OMG, OPA1, OPALIN, OPCML, OPTN, OTUB1, OXCT1, OXR1, OXSR1, P2RX7, P4HB, PA2G4, PABPC1, PACS1, PACSIN1, PACSIN2, PADI2, PAFAH1B1, PAICS, PAK1, PALLD, PALM, PANK4, PAPLN, PARK7, PBXIP1, PC, PCBD1, PCBP1, PCBP2, PCCA, PCCB, PCDH1, PCDH9, PCLO, PCMT1, PCNP, PCP4, PCSK1N, PCYT1A, PCYT2, PDAP1, PDCD4, PDCD5, PDCD6, PDCD6IP, PDE1A, PDE2A, PDHA1, PDHB, PDHX, PDIA3, PDIA4, PDIA6, PDLIM1, PDLIM2, PDLIM5, PDLIM7, PDXK, PDXP, PEA15, PEBP1, PECAM1, PEF1, PEPD, PFAS, PFDN1, PFDN2, PFDN6, PFKFB2, PFKL, PFKM, PFKP, PFN1, PFN2, PGAM1, PGAM5, PGD, PGK1, PGLS, PGM1, PGM2, PGM2L1, PGM3, PGP, PGRMC1, PGRMC2, PHACTR1, PHB1, PHB2, PHF24, PHGDH, PHPT1, PHYHIP, PHYHIPL, PI4KA, PICALM, PIGR, PIN1, PIP4K2A, PIP4K2B, PIP5K1C, PITHD1, PITRM1, PKIA, PKM, PKP1, PKP3, PLAT, PLCB1, PLCD1, PLD3, PLEC, PLG, PLIN3, PLP1, PLPBP, PLS3, PLXNA1, PLXNA4, PML, PMPCA, PMPCB, PNP, PNPO, PODXL, POF1B, POTEI, PPA1, PPFIA2, PPFIA3, PPIA, PPIB, PPID, PPIL1, PPL, PPM1A, PPM1B, PPM1F, PPM1H, PPME1, PPP1CA, PPP1CB, PPP1CC, PPP1R12A, PPP1R12B, PPP1R12C, PPP1R1B, PPP1R21, PPP1R7, PPP1R9B, PPP2CB, PPP2R1A, PPP2R2A, PPP2R2D, PPP3CA, PPP3CB, PPP3R1, PPP5C, PPT1, PRB3, PRDX1, PRDX2, PRDX3, PRDX5, PRDX6, PRELP, PREP, PREPL, PRKACA, PRKAR1A, PRKAR2A, PRKAR2B, PRKCA, PRKCB, PRKCG, PRKCSH, PRKDC, PRKRA, PRMT5, PRNP, PROS1, PRPF19, PRPS1, PRR36, PRR4, PRRT2, PRRT3, PRSS23, PRSS3, PSAP, PSAT1, PSD3, PSIP1, PSMA1, PSMA2, PSMA3, PSMA4, PSMA5, PSMA6, PSMA7, PSMB1, PSMB4, PSMB5, PSMB6, PSMB7, PSMB9, PSMC1, PSMC2, PSMC3, PSMC4, PSMC5, PSMC6, PSMD11, PSMD12, PSMD14, PSMD2, PSMD3, PSMD4, PSMD6, PSMD9, PSME1, PSPC1, PTBP1, PTGDS, PTGES2, PTGES3, PTGR1, PTGR2, PTK2B, PTMA, PTMS, PTN, PTPA, PTPN11, PTPN23, PTPRD, PTPRN, PTPRS, PTPRZ1, PURA, PURB, PVALB, PYGB, PYGM, QDPR, QKI, QSOX1, RAB10, RAB11A, RAB11FIP5, RAB12, RAB14, RAB18, RAB1A, RAB1B, RAB21, RAB2A, RAB35, RAB3A, RAB3C, RAB3D, RAB3GAP1, RAB3GAP2, RAB4A, RAB4B, RAB5A, RAB5B, RAB5C, RAB6A, RAB6B, RAB7A, RAB8A, RAB8B, RAC1, RACK1, RAD23A, RAD23B, RALA, RALB, RALY, RAN, RANBP1, RAP1B, RAP1GAP, RAP1GDS1, RAP2A, RAP2B, RAPGEF2, RASAL1, RASIP1, RBFOX2, RBM14, RBMX, RDX, REEP2, REEP5, RELCH, RFTN1, RGN, RHOA, RHOB, RHOC, RHOG, RIDA, RIMS1, RMDN3, RNASE1, RNH1, RNPEP, ROCK2, RPH3A, RPL10, RPL10A, RPL11, RPL12, RPL13, RPL14, RPL15, RPL17, RPL18, RPL18A, RPL19, RPL22, RPL23, RPL23A, RPL24, RPL26, RPL27A, RPL28, RPL29, RPL3, RPL30, RPL31, RPL32, RPL34, RPL35, RPL35A, RPL36AL, RPL4, RPL5, RPL6, RPL7, RPL7A, RPL8, RPLP0, RPLP2, RPN1, RPS10, RPS11, RPS12, RPS13, RPS14, RPS15A, RPS16, RPS17, RPS18, RPS19, RPS2, RPS20, RPS21, RPS23, RPS24, RPS25, RPS26, RPS27, RPS27A, RPS28, RPS3, RPS3A, RPS4X, RPS5, RPS6, RPS7, RPS8, RPS9, RPSA, RRAS, RRBP1, RSPO2, RSU1, RTCB, RTN1, RTN3, RTN4, RTN4RL2, RUFY3, RUVBL2, RYR2, S100A1, S100A11, S100A13, S100A14, S100A16, S100A4, S100A6, S100A8, S100A9, S100B, SAA1, SACM1L, SAMHD1, SAMM50, SAR1A, SARNP, SARS1, SBDS, SBF1, SBSN, SBSPON, SCAMP1, SCCPDH, SCG2, SCG5, SCN2A, SCRN1, SDHA, SDHB, SEC14L2, SEC16A, SEC22B, SEC23A, SEC24C, SEC31A, SEC61B, SELENBP1, SEMA3G, SEPTIN11, SEPTIN2, SEPTIN3, SEPTIN4, SEPTIN5, SEPTIN6, SEPTIN7, SEPTIN8, SEPTIN9, SERBP1, SERPINA1, SERPINA12, SERPINA3, SERPINB1, SERPINB12, SERPINB3, SERPINB5, SERPINB6, SERPINB7, SERPINC1, SERPINE2, SERPINF1, SERPINF2, SERPING1, SET, SF3A3, SFN, SFPQ, SFXN1, SFXN3, SFXN5, SGIP1, SGTA, SGTB, SH3BGRL, SH3BGRL3, SH3GL1, SH3GL2, SH3GL3, SH3GLB1, SH3GLB2, SHANK2, SHANK3, SIRPA, SIRT2, SKP1, SLC12A2, SLC12A5, SLC17A7, SLC1A2, SLC1A3, SLC1A4, SLC24A2, SLC25A11, SLC25A12, SLC25A22, SLC25A3, SLC25A5, SLC25A6, SLC2A1, SLC2A3, SLC30A3, SLC3A2, SLC4A1, SLC4A4, SLC6A11, SLC6A17, SLC7A5, SLC8A1, SLC8A2, SLC9A1, SLIT2, SLIT3, SLK, SLPI, SMAP1, SMOC1, SMTN, SNAP23, SNAP25, SNAP29, SNAP91, SNCA, SNCB, SNCG, SND1, SNRPD2, SNTA1, SNTB1, SNTB2, SNX1, SNX12, SNX2, SNX27, SNX3, SNX5, SNX6, SOD1, SOD2, SOD3, SORBS1, SORBS2, SORBS3, SORD, SORT1, SPAG9, SPARCL1, SPECC1, SPOCK2, SPON1, SPP1, SPRR1A, SPTA1, SPTAN1, SPTB, SPTBN1, SPTBN2, SPTBN4, SRC, SRCIN1, SRGAP2, SRGAP3, SRI, SRM, SRP14, SRPX, SRRM2, SRSF1, SRSF2, SRSF3, SRSF4, SRSF7, SRSF9, SSB, SSBP1, ST13, STAB1, STAM, STAT1, STIM1, STIP1, STMN1, STMN3, STOM, STOML2, STRAP, STUB1, STX12, STX1A, STX1B, STX7, STXBP1, STXBP5, STXBP5L, SUB1, SUCLA2, SUCLG1, SUGT1, SULT1A3, SULT4A1, SUMO2, SUSD2, SV2A, SV2B, SVIP, SYN1, SYN2, SYN3, SYNCRIP, SYNGAP1, SYNGR1, SYNGR3, SYNJ1, SYNM, SYNPO, SYNPO2, SYP, SYT1, TACSTD2, TAGLN, TAGLN2, TAGLN3, TALDO1, TARDBP, TARS1, TBC1D10B, TBC1D24, TBCA, TBCB, TBCC, TBCD, TCEAL5, TCP1, TES, TF, TFG, TFRC, TGFB1I1, TGFBI, TGM1, TGM2, TGM3, TGM5, THBS1, THY1, TIMM10, TIMM8A, TIMP3, TINAGL1, TJP1, TJP2, TKFC, TKT, TLN1, TLN2, TMED10, TMEM109, TMEM163, TMOD2, TMOD3, TMPO, TMSB10, TMSB4X, TMT1A, TNC, TNPO1, TNR, TNS1, TNS2, TNS3, TNXB, TOLLIP, TOM1, TOM1L2, TOMM70, TOR1AIP1, TPD52, TPD52L2, TPI1, TPM1, TPM2, TPM3, TPM4, TPP1, TPP2, TPPP, TPPP3, TPSB2, TPT1, TRA2B, TRAP1, TRAPPC3, TRIM2, TRIM28, TRIM29, TSC22D1, TST, TSTD1, TTC1, TTN, TTR, TTYH1, TUBA1C, TUBA4A, TUBA8, TUBB, TUBB2A, TUBB2B, TUBB3, TUBB4A, TUBB4B, TUBB6, TUFM, TXN, TXNDC17, TXNDC5, TXNL1, TXNRD1, TYMP, UBA1, UBE2L3, UBE2M, UBE2N, UBE2O, UBE2V1, UBE2V2, UBL4A, UBQLN1, UBXN6, UCHL1, UFC1, UFD1, UGP2, UQCRB, UQCRC1, UQCRC2, UQCRH, UQCRQ, USO1, USP14, USP5, UTRN, VAMP2, VAMP3, VAPA, VAPB, VARS1, VASP, VAT1, VAT1L, VCAN, VCL, VCP, VDAC1, VDAC2, VDAC3, VGF, VIM, VPS26B, VPS29, VPS35, VPS4B, VPS51, VPS52, VSNL1, VTA1, VTI1B, VTN, VWA1, VWF, WARS1, WASF1, WASF3, WASL, WBP2, WDR1, WDR13, WDR37, WDR44, WDR47, WDR7, WFS1, WIPF3, WNK1, WNK2, WNT4, XPNPEP1, XPO7, XRCC5, XRCC6, YARS1, YWHAB, YWHAE, YWHAG, YWHAH, YWHAQ, YWHAZ, ZC3HAV1, ZYX
